Source: Rummagene, which extracts columns of genes from supplementary tables. Genes are given as human symbols even where the study used another organism, and not in the table's order.

Genes (313): NES ATP5MC2 PRIMA1 RASL11B PRR11 NRK TENT5B LMNB2 FGL2 AGK TMT1A HTR1D GXYLT2 BTG2 APOB AMOTL2 ZNF804A CRIM1 SUSD6 ENPP1 RENBP WDR86 CYP2W1 HRC DENND1A SAPCD2 KCNC3 PLEKHA1 HOGA1 KERA TRIM58 PLK1 DNAJC18 DSCC1 COX10 SMC5 SHC3 TNFRSF11B PLXNA3 MLANA SNW1 DCPS SGCA AUNIP ABCA10 LZTS1 ESPL1 SHISA7 ECE2 CCN2 CDC20 SPAG5 BRIP1 KRT25 TRIM71 ALX1 SLC35F1 PKHD1 MCTP2 MYH13 TTC9 RPL41 RECQL4 ARHGEF37 METTL6 BMP5 A1BG HCN4 BEND3 ENPP4 NCAPH2 SIX1 DUSP1 CIART RBM28 SH3GL2 XPNPEP2 PPP1R1A COL28A1 LRRN4CL CYP4X1 DLX6 SMOC1 DNAH10 ZNF648 GPR4 TIMP4 ERMP1 ZNF362 TRIP13 PAIP2B ROBO1 SLC10A4 TDRD15 KIF18A SPINDOC SAC3D1 UBE2S MAGEB17 FOXS1 SULT1E1 IGFN1 OBSCN CREBL2 NMNAT2 TRPM5 CCNA2 C10orf62 TP53I11 POMT2 MEX3A DHRS3 EFEMP1 SERPING1 KIF4A CKS2 SALL4 NKX3-2 GJB2 POLR2D FLRT1 DLX5 KLF15 LTB4R ARF3 DNM1 NTN1 SOX13 TENM2 SLC25A23 KCP MTBP PRC1 TOP2A CLU PRSS12 SEMA4C SSC4D EIF4B NFX1 NPPC AMER1 IDI2 ERBB3 PCOLCE2 FSTL4 BMP8B HIP1R NCAPG2 KCNK6 GPRC5C HOXA4 UBE2C ABR CXCL6 HMGN2 TMSB15A NKAP LLGL2 KRT71 CKM ENPP6 BCL11A OR3A2 ZNF695 MMD NTNG1 ZGRF1 ZNF668 GCGR SNAI1 KIF20A HOXB8 CXCL5 FKBP7 SPON2 CIMAP1D BTNL9 ANXA2R GINS4 WNK2 FOXA1 F2RL3 HOXA11 DGKB TTLL4 COL24A1 CENPU ZCCHC3 AMBP RTN4RL2 KIF11 PPIB RSAD2 CD81 CENPF HOXA2 HOXD11 FAM117A DAZAP2 AQP2 EGFLAM CPLX3 JAM2 POLB TAPBPL SDF2 CDCA5 PTGDR FHDC1 CLEC18C IL23A TMEM74 PON3 IL1RAPL2 SIX4 SOX10 COL20A1 SFT2D3 NECAB3 NEK2 PLA2R1 THSD4 DAGLA EIF4EBP1 E2F2 CCNB1 TTYH3 LTBP2 TYRP1 ENTPD7 ADIRF KLF5 GPC5 MAN1C1 TPP1 SYNPO NGFR TSC22D3 CRYM SPTLC3 CCNB2 ADAMTSL3 ADRB2 PALM3 SLC6A20 FBXO2 NDST3 CAVIN1 MRM2 MINAR1 S1PR2 GJB6 SLPI FAM167A NT5E RIPK4 PTTG1 TMED3 KCNE5 ZNF697 DPAGT1 STUM TPX2 HOXA5 MYO5B MAP3K5 COG6 GTSE1 FBXO27 PLA2G5 ADCY5 C11orf24 RCN3 GPAT4 PRKAG2 SPC25 SCRIB FOXP1 CYP17A1 KIRREL3 CFAP53 STEAP1B LRRC17 TRIL GSTM3 PLEKHH1 SCYL1 LBH AMIGO1 HASPIN SIPA1L2 NR2F2 GAS6 CBX2 GPX7 UAP1L1 SLC5A6 SERPIND1 NXPH3 H2AX TONSL MKRN3 RPS6KB2 PPP1R14A SLC9B2 HYCC1 GPHA2 NFKBIA ZNF71 LRRC14B BUB1B MAD2L1
Column: NIHMS1704835-supplement-Table_S2.xlsx-Grade3vs2-Gene
Caption: expression (Love et al., 2014) and Gene Ontology (GO) analyses (Huang et al., 2009) (**Table S2**)

Genes (1404): PKN3 ANGPT4 KMT2C IGIP B3GNT3 NAAA DAZAP2 KDM3B TMEM184C ELK4 HMG20B GALK1 SYNPO ATP6V1B1 ISL2 TMEM74 IDH3B USH2A PLOD3 ZBTB38 FAM180A BRINP2 KIF15 FGL2 BIRC6 E2F2 EPHA10 SLC6A20 ARFGAP1 PPP1R3C SSNA1 PRCC CAT TRAIP SH3GL2 ADI1 GPATCH8 TPRN CRTAC1 BMP5 ZMYM3 BTG2 NDC80 PTPN13 LRRK2 C1orf174 UGP2 HINT3 SGCA SUGP1 WNK1 ZNF483 DENND2A KIF4B CNTLN RP9 RTN4RL2 PIK3CD RAB11FIP1 FAM124A CDC50A MAP1LC3A THOP1 TTC9 KIAA2012 PPP2R5C RPS6KB2 FOXP1 ZDHHC7 ZNF326 COL20A1 FUOM RAI1 LRRC55 SORL1 THUMPD1 ADAMTSL1 RASGRP3 SCRIB SPARCL1 SNAPC4 HAPSTR1 AUNIP ZC3H14 F8 LAMC3 NTN1 GPR4 RNF146 ZNF124 SHC3 IL1RAPL2 INO80C STEAP1B PRKCE ADARB2 ATL2 COBL SIX4 ACE ADCY5 POLA2 TM9SF3 BEND2 WRNIP1 EFEMP1 NT5DC1 TYRP1 SPACDR NXPE2 CDK2 CCNB2 PIK3C3 ALG10B UBXN2B THBS1 INTS4 RSAD2 DDIAS MAN1A1 PNRC1 SLC10A4 TEAD1 CCNA2 CYB5R4 RAPGEF6 CENPW JAM3 ALDH2 WNK2 CEP89 RETREG3 LMF2 CCT4 GPD1L TP53I11 NUDT7 CD8B KLHL3 NEDD9 TAGLN GLUL AFF4 GTSE1 IL6 FLT1 PLEKHA1 TRIM56 TBC1D23 TIGD5 SMG9 CFL1 MTUS1 IRAK2 TUBG1 FRK PYGO1 POLR2G MPZL1 S100A1 TMEM64 NKD1 CLEC18B MOB3A ACKR1 LNX2 MESP2 JMY CFAP141 HOXD10 IL18R1 RNASEH2A ATP8B1 ZC3H3 ETNK1 TSLIG3A IPO8 PRC1 SPINDOC LRFN4 PPP2R5B GABARAPL2 SNX29 CENPT RAB27B HNRNPA0 YY1 ZSCAN2 ATCAY LUC7L2 RHOU SPOPL ABCB6 NCR3LG1 KCNA2 CREBL2 NDFIP2 ACTR5 HBE1 SDF2 NOP10 CXCL6 C5orf34 SLC44A1 FOXD3 ANKIB1 CCNP SYBU ABT1 SLC39A6 SAV1 SLITRK2 AKAP11 NDFIP1 OXT ATP10B SLC9A2 FBXW5 SLC9D1 MRM2 ZP1 SLC47A1 VPS28 TRIOBP RNPEPL1 PTGIR NECTIN3 RPS28 CDC42BPA BLTP2 POLR2D EIF4B PRAME EGR1 FARSA SAPCD2 GFRA3 MINAR1 DPYSL4 HS3ST3B1 EFCAB14 TPM3 ARHGEF16 RPS2 CARS2 ITPR2 SLC35G2 TMPRSS9 NEK2 RAB23 WASF3 RNASE1 CTBP2 ANXA4 TTC13 EPAS1 MMP11 KIF11 CCDC40 LMBRD2 DUSP14 NCBP3 FGF11 CYB561A3 TMEM258 PARD6B NEGR1 RASSF4 SLITRK6 MRPL28 NOC4L ALCAM SEL1L TMEM31 ANKRD33B MAP3K5 UFL1 PDSS2 ZNF672 GAS2L2 TTBK1 FEN1 UBE2C NAALADL2 SPDYE3 PNMA2 BGN SF3B1 UAP1L1 H2AZ1 PPP1R14B PP2D1 PRKAA2 SF3B2 SLFN11 ASTN2 ANXA3 ST6GALNAC5 ALG11 EXTL1 ABCA6 LETMD1 CACNG7 RIPK4 HECA LMNA PDE4B TMT1A KCNE4 DLX6 DAGLA EDF1 TTLL7 FKBP10 EIF4EBP1 CDT1 LRP1B KLRC2 GPX7 HSF2BP NALF1 TRIB1 NACA FN3K OTUD1 THSD4 HHIP YPEL2 HOXA2 SENP2 C2orf72 LEPR HOXD9 BMPER ENPP4 MYPOP NDUFV3 FAM222A RRP1 STK32C FKBP5 DEFB124 CDH15 TANK UTRN UBE2B GPALPP1 TACC3 INTS10 ARL6IP5 ARSK ALKBH3 PHGDH SPON2 SP9 LAMB1 USH1C SLC38A2 SYNRG NMNAT2 GPAT4 COL27A1 UQCC3 DNM1 SLC5A3 ENPP1 WDR74 KLHL17 SH3BGRL DOCK4 FIZ1 ARF3 PTTG1 SPOUT1 RNF103 SELENOT MT1H TDRD15 KERA KANSL1L ORMDL1 SULF1 HOGA1 PTPN23 GPR75 FSIP2 DNAJC14 CHMP1B TSPAN12 VAV3 CMTM4 CRYM COG6 BUB1B ARHGAP21 EAF1 NSG2 RYK TIMM13 MAGEB17 SLC26A2 CLU SNRPF CTSO CCDC39 AKAP13 LMBRD1 HTR1D MBTPS1 SPTAN1 CAPN5 GNG3 SLC25A30 TGM3 ARMCX2 KEL PLAGL1 FBXO27 PJA2 TRAF2 USP14 TOP6BL B4GALT1 COA4 ART4 NT5DC2 SIX3 ROCK1 GPRIN3 EHMT1 STX11 SLMAP LRGUK ZSCAN23 PCDHB11 LMNB2 ZNF648 LRP11 MRPL55 UBE2S FBXL17 TPCN2 NBEA ADIRF ITGB5 CLEC18C TONSL ELF1 TTBK2 STAT3 MRPL58 RNGTT TSPAN4 ADAMTSL3 MKRN3 SOWAHC MYOZ1 PLEKHA6 TK1 TMEM140 FAM20C MRPS26 CHAF1B DPM3 THRSP DPYSL2 TYK2 TMEM38B CCDC51 MTBP LSR LOC101059915 COL17A1 ACBD6 ARHGAP42 SSRP1 BCAN MAD1L1 MYO5B CCNB1 CAPS ESYT2 ZBED6 SLC15A2 FLRT3 HPS3 GOLIM4 FTO MAP4K3 NKAP LYPLA2 IFT80 TROAP LTBP1 WDR86 NEFH WIPF2 CENPU PPIB NCAPH2 SLC39A3 CCN2 DLGAP3 FMOD SOS2 PLEKHH1 ZC3H11A CRIM1 C12orf76 RAB11FIP3 ENPP6 YPEL5 DNAJC3 PRSS50 DNAJB9 IKZF4 OSTM1 PDK4 PURA PTCHD4 SOX10 RECQL4 SAXO6 COL6A6 UPK1B GSTCD DLX5 IGSF10 SEMA3C CARD8 IRF2BPL FGFR1OP2 TMED10 STON1-GTF2A1L DNAH9 SCML1 SPTBN5 CNOT3 SGMS1 STAT5B PCMTD1 ZXDB SLC20A2 TBX15 DNAJB1 SLC35F1 NDST3 MED12L FZD7 ATXN10 FIBIN SYNPO2 ZDHHC11 GJB2 ATP6V1A FAM174A ZNF83 CREG1 MED1 PITPNC1 AGK NFKBIA NTNG1 CCDC71L IDI2 PCOLCE2 GNG8 TBCD ARHGEF37 GINS2 DSCC1 METTL6 ATP11A NR3C2 SBF1 PRELP CREBRF ATP6V0D2 LYSMD3 DDX19A AURKB ITGA10 ELOVL4 TPP1 BNIP2 SENP6 GMCL1 CALML3 XPNPEP2 ATF1 MAP1B ESCO2 TCP11L2 ADAMTS7 FAM167A TEX29 ZBED2 CDCA5 EGFLAM ID2 HKDC1 NOL12 FAM171B VPS53 PLOD2 BRD10 MAP3K11 NECAB3 SF3B4 GPR27 DDI2 TTC9B ST3GAL2 NEIL3 PRRC1 RPL41 SAYSD1 NANS PTGDR2 CYP4X1 LTBP2 HLX MTAP SSC4D CTNS BPNT2 PICALM SURF2 DIABLO KCNE5 HOXC6 EPO NUFIP2 RAD17 RPE65 SNRNP25 PON3 TXNDC17 SELE LZTS1 ZNF804A SPACA6 CEL KLF3 OTULINL PCDHGA2 MATN4 TTC14 CAVIN2 FMNL2 CYP7B1 NIPAL1 RTN4RL1 KIRREL3 GAS1 TNK2 STIM2 ZNF703 MGAT1 UTP14C NPTX2 FGF7 KLF5 GLRX2 EXOSC4 TFAP2C SERINC1 BIRC2 HOXB8 NT5E USP20 PALM3 PKP4 SCLT1 SULT1C2 RHOQ EFNA2 MS4A8 PUS1 DUSP1 FLRT1 UBL5 MAD2L1 SERF2 TXNDC15 CHST6 ANAPC11 SMARCA2 FAM181B SRM ALPK2 NGFR PDZD8 PLCD4 GRIK3 EIF4G2 STON2 VGF STK17A ABCG1 TM7SF3 ZDHHC6 BLTP1 UBL3 CLEC2L GHITM TSPAN3 TMEM100 PDZRN3 SLC19A3 KIF20A WDR82 ANAPC13 CDC34 SLFN5 ACOT4 DCPS CDC42BPG PAIP2B NEMP2 SOX12 COL28A1 SUCNR1 NKD2 SNRNP27 ASF1B ATP13A3 PRKAG2 TRAM1 PPM1H MUS81 MFSD6 TSC22D3 SOX1 MRTO4 FBXO10 ASGR1 PPP1R14A IFNGR1 TXNIP BMP8B MACF1 LIMD2 FYCO1 SETD7 CYBRD1 LAD1 SV2A VPS41 RNF125 MYLK2 PLEKHJ1 TTYH3 YTHDC2 AKR1C2 ZNF597 ZC3H7A PEX13 RASAL2 MBP DUSP5 ZIC3 ACADSB SAMD4A MRPL37 ATP5ME ANKS1B CPAMD8 CREG2 PLPP3 ECE2 SPTLC3 ERRFI1 TFAP2A PTGDR PRKD3 SVOP ABHD14B ATP2A2 EPHA3 CCNG1 ACKR3 LRRC61 MLANA ABCA10 VPS29 PRKCI DPH6 UST KCNK6 WIF1 CSKMT SELENOO SLC4A1 MSI2 MED13L CCNQ PLXNC1 SULT1E1 ALX1 BRIP1 AMBP CDC20 USP53 MED19 PSMB4 FDCSP P3H4 MCTP2 TVP23C RANBP6 GPRC5C KIF18A TCF7L2 TFAP4 IL32 FAM222B MTG1 LRRN4CL ATP7A KIF4A SESTD1 KLF6 MESP1 ARHGEF4 SIK3 ALDH1L2 GABARAPL1 H2AX ZCCHC3 ZFHX3 MYO19 RYBP SCARA5 FGF2 NES CD81 RAET1E ILKAP STUM CPT1A SLC2A12 EPHX1 TSC22D1 PCYT2 ITGAE PRDM6 PWP2 BIN3 BACC1 SETDB1 NCOA7 MRPL16 ZNF81 STRADA FGD5 KCNMA1 PPP2CB KIAA1217 POLQ TTLL4 MRPS21 FAM199X HLF PSMD3 SPAG9 AMN POLB CDH6 FAM50A SIX1 RAB38 LSM7 WNT11 PLXNA3 NHSL2 CLASP2 WWC2 CRYBG3 KAT2B NKX2-2 DACT1 RRAGB ADAM17 CCDC126 SLC5A9 PREX2 F2RL3 SWAP70 HTRA1 LONRF2 TNKS2 LRRC70 CCDC167 SCG2 RNF180 SSBP4 APC2 PREPL PKHD1 S1PR2 SYNGR4 FADS3 KDM2A GCLC SLITRK5 AJAP1 TRIP13 PADI1 POMT2 TYW1 ZFPL1 KCP SLC27A4 SUSD6 PAM SCAF11 NELFB GARIN5A ERN1 USP15 PIK3R4 INF2 SLC45A4 CKS2 SCAND1 GATAD1 RASGEF1C MGAT4A NUB1 TSTD2 UCP3 DGAT1 JPH1 PHAX RGS3 ASXL2 HOXD11 UBE2M DGKQ FAM91A1 SNX32 ARHGAP32 CFAP126 RASL11B FHDC1 RIN1 LBH WASL TCN2 ZDHHC21 EPB41L5 ACTG2 HOXA11 NKX3-2 DUSP2 SCN1B SPAG5 EML5 LRRC47 PFDN2 CTSC COLGALT1 ZNF362 KCNC3 TRIM28 MANEA MIB1 RHBDD1 HMGN2 PCYOX1 GPC5 MTURN TRPC1 ESR1 PEX12 BAG2 RUSC1 RBBP9 ESPN TSHZ1 PSRC1 MGAT5 FRG1 NR4A1 NCKAP5 DNAJC18 CAVIN1 KRI1 CYP1B1 TCF15 PXN RBPMS GXYLT2 ZHX1-C8orf76 WRAP73 IGF2R ZDHHC2 CXCL5 RTL8A FAM107A HSPB9 SPC25 FOXS1 SLC35G5 SNAI1 SESN1 ENPEP PRR11 SEMA4D FKBP2 DPAGT1 GJB6 SLCO2A1 EML4 RB1CC1 CRY2 DIAPH2 CENPB DSP DYNC2I2 MRPL2 CIART PLXNA2 KBTBD8 GPRIN1 REEP4 SMG6 CHAF1A CDC50B LPIN2 CSRNP1 KLHL15 LPAR4 FANCA SART1 SRPX2 CIMAP1D AEBP2 RBMS1 KPNA4 RNF11 COL16A1 EBP SHARPIN LIMA1 CHSY3 PDE6A CEMIP2 PPFIBP1 TIAM1 MRTFB MEX3A FZD1 HECTD3 TMEM176B BBS2 COL5A1 PLXNA4 FAM120B FBXO36 ATAD3C CFAP99 CLEC1A MAP6D1 ANXA2R VPS4B CTRC SUSD4 QKI GOLM2 DAPL1 TMEM131 SENP3 CHTF18 SLC38A1 ME1 IRGQ DNMT1 SDC3 ZFP41 MRPL12 FBXL3 YPEL4 KCNMB4 AMIGO1 ZNF496 FAABTP GPC6 F3 ALKBH4 SELENOH SMG1 CYP39A1 AP2S1 MRPL38 ATP9A B3GLCT CCDC86 MVD ADAM19 ZNF697 DDX51 PDCL2 LATS2 SSR2 PDAP1 AGPAT2 RPL13 RRAGA CBR1 SMOC1 AQP2 RASSF2 LOXL2 DCUN1D3 ZBTB25 TNFRSF11B USF3 HOXB7 UBAP2L WAPL CALML6 CLPP MYADML2 FRS3 ACHE TRIM58 CCNH C21orf58 SLC9A9 NAMPT GPATCH2L C2CD4A PCNX4 BNC2 PIK3CA COL7A1 FNDC5 RCN3 MAGT1 RAB10 ESPL1 PRR19 TRIM22 TOP2A AVPI1 KIF18B C11orf24 SNX8 POLE2 HS3ST4 TNFRSF14 CKM EOLA2 CPSF1 RP1 HOXC4 TMEM71 FAM120C CAB39L MRPS17 ARF5 MYH13 PEX39 SIK2 PRND TTC27 UNC5C ATP1A1 PGS1 DENND6A TMX4 ABCA9 MAN1C1 WNT7B NPIPA1 KRT71 TPX2 SLIT2 ZNF366 SYNE1 CLUH NF1 NBEAL1 ZNF695 EBLN2 CAMK2N2 MBOAT1 TSPYL1 PLK1 CLCNKB AP5M1 MGP BORCS8 SOCS1 GNS SFRP2 LAMTOR2 FAM117A HNRNPA1L2 HASPIN ELL2 PPP6R1 CCDC43 RAB21 EP300 CCDC57 BMPR1B CSNK2A3 PLA2G5 ADRB2 SLC9B2 HOXA4 INMT SYNDIG1 KDF1 PARP4 ZNF71 EMP1 CFAP161 SPINK1 ZNF8 GLT8D2 SMAD9 RECK APOB ARHGEF28 FBXW9 DRG2 TRIB2 DUSP7 MOXD1 AGMO NAT10 MEOX2 SERTAD2 NEMP1 U2SURP CHSY1 ZXDA CDCA3 TMEM203 LHB TCF3 COX10 GALNT11 DENND1A TMEM43 TRAPPC3L SERP1 EIF4E1B PLA2R1 GOLGA3 KLHL9 GDI1 RENBP VPS13A GALNT1 PTPRG ZGRF1 OSBPL11 GINM1 IGF1R ARL5B RAB5A PPTC7 HJURP CENPF HSD17B10 SCAP DPM2 HAUS5 CNTN3 CHD9 RGS2 CHPT1 TMSB15A IMPG2 CREB3L1 TSEN54 SLC26A1 AHCYL2 GLP2R BGLAP CBX2 PLN ANGEL2 KCNG1 SAC3D1 SFT2D3 TMEM223 DHRS3 POLR2I GPM6A CPLX3 DLL1 FAM241A CNTROB CCDC14 REEP3 ERBB3 NECAB1 IBTK SLC38A3 BMPR1A NHLRC2 STMN1 SEC61B CD177 TIMP2 CYP17A1 TIMP3 EPPK1 GSAP IL6R RNMT NOC2L NCAPD2 DNAH12 PFN1 GPR153 SHISA7 NUP98 ZC2HC1B ARHGAP5 ANAPC15 PPP4R3A MROH6 ITM2B ERMP1 GINS4 ANOS1 FOSL2 ZMYND19 TMED3 ARHGAP20 FH BRAT1 PCDHB4 HBB BECN1 PPP2CA COL4A2 ERGIC1 PRTFDC1 POLRMT FOXA1 FLNB TMEM201 SOX8 MSMP MMP17 DDX39A MAP3K20 TOR3A PDCD6IP SLC7A2 AMOTL2 ATXN1L CD2AP CDC40 A1BG MAL2 LRRC45 BICC1 SLPI BOLA1 SCYL1 PIKFYVE GCH1 FOSB H4C5 FBXL16 AARD DTX1 BAZ2A TRPM5 ADRA1D CCRL2 ZNF385C MYBBP1A MXD3 ITIH2 SEMA4C PCP4 OVCH2 PLEKHA2 PROKR1 PRRX1 KRCC1 IQGAP3 LSM10 AMER1 GSN ARL15 NCOR1 MZB1 PPM1A PRPF31 ITPKA SLC41A2 CD248 ZNF775
Column: NIHMS1704835-supplement-Table_S2.xlsx-Grade3vs1-Gene_1
Caption: expression (Love et al., 2014) and Gene Ontology (GO) analyses (Huang et al., 2009) (**Table S2**)

Genes (643): CAPS EXOC8 SELE SAMD10 MALRD1 AMN NAPSA CYB5R4 MAN1A1 BIRC6 FAM180A AQR RPP25L SPCS2 IDH3B PDSS2 ARHGAP28 SLC40A1 FAAH2 TNNC1 GTF2F1 KBTBD8 C19orf25 PCSK4 MOB3A ERFE MTMR9 SF3B1 IMPACT NPTX2 H2BC5 GAS6 PSMB4 GABRQ TMEM41B DRG2 GAN KLHDC7B ZNF24 ARAF MED23 HOOK3 BLTP1 ANKRD13B ETHE1 NHERF1 TSR3 ATP13A3 PRPF6 ATP2A2 CDC37 NSG2 ARMC7 RAB10 SULT1B1 FSIP2 XPO4 NOC4L SLC36A1 SPAG9 DAPK3 UTP23 MFSD6 MYCT1 BTG1 ZNF366 ADCY1 APOOL FOXK1 NDUFS7 ZSWIM6 SEC22B FSTL4 FBLN1 OTUD4 KAT6A HPR ITGA1 TMEM181 GBX1 B3GNT8 NANS GALK1 NDUFAF4 STARD3NL WDFY3 SH3BGRL CCDC39 SLC30A5 PIP4P2 VPS13A ELFN2 SMIM13 VCPIP1 SLC41A2 MTX1 PDE3B KIF5B NHSL2 DNAJB9 CASD1 CD320 RALGAPA2 SPARCL1 ALS2 FADS3 LRRC46 HINT3 KCNMA1 DOCK3 LRRK2 S100A13 ACBD4 FARSA PLEKHA3 MAP10 DLL1 PRR22 TCF3 CACNA2D1 TIMM8A FN3K GPRIN1 PRRC1 ASPHD1 RASSF2 DPY19L4 NALF1 LRRC14B DIAPH2 CEP135 ATP5ME FBXL3 ZNF326 MVB12A MYDGF ANAPC11 KDR CHMP1B RPL27 MAGT1 RIN1 SMC5 KAZALD1 NUPR1 SMAD4 LLGL2 UBR3 HCN2 USP48 PIK3C2B RHOQ EID1 FOSL2 UGCG SEMA3C ASPNAT LPCAT4 ECHS1 STK17A WWC2 MCM9 UBXN4 ZBTB11 MRPL4 FAM199X ETNK1 SIRT7 THOP1 KIF1B RHOBTB3 GFER SOS2 KCNG1 NDUFA13 GPC6 LDB2 SRCIN1 RPL37 GALNT1 LOC391322 ZC3H12C FGF7 VGF NHLRC2 PTGIR CDPF1 FILIP1 PAQR3 CYP2W1 ACBD3 CCER2 HSPA13 SCN4A PTP4A1 IFNGR1 VPS4B SESN1 AGPAT2 TACC3 OTOR INO80D SLC35F1 TPM3 SH3RF1 HS3ST4 THBS2 UFL1 H3C10 AGT NETO1 DMD SSR2 PIKFYVE TIMP3 OSBPL7 BEND3 ZBTB2 STAM2 DNAJC3 ARL15 TMED9 DOCK4 COL14A1 SOCS6 ZNF397 BMPER LRP11 SULT1C4 MANEA PRSS12 EXOSC4 ATP5MC2 CPED1 PDK4 MRPL17 FAM241B HAPSTR1 GPD1L ALKBH7 CPT1A KATNB1 TSPAN12 CACTIN RANBP2 OSTM1 PDRG1 PURB ITGA9 LSM4 TMEM266 MAP2K2 AKAP11 AMH PGP RAB33B EXOSC5 MMRN2 MTDH PSMD8 SCAF11 RAB5A ANKIB1 ZNF100 TIMM29 MS4A8 SOWAHC QTRT1 STEAP1 PRND PIAS4 NBEAL1 STAG1 ZXDA TRMT61A FUBP3 TSC22D1 CRTAC1 BDP1 ZNF117 PDCD6IP F8 MIB1 CHAF1A MRPL2 SLC25A40 VAC14 FBXL17 BTBD2 ACTL10 BCL2 IGSF10 ZMYM5 YJU2 MGST3 ZFPL1 UST ADGRL4 PTPRG RP2 ERMP1 DNTTIP1 FBXO2 TMEM217 FYN POLR2I ZDHHC21 PRR36 NRL PEX3 ASCC3 ZFHX3 RMND5A THSD7B HERC1 MAP3K2 USH1C TRIOBP WASF3 PPP2CB ZAP70 MED16 SNRNP27 TAB3 CCDC126 NUP43 AGMO CLMP TSNAX EIF3G RAB27B HYCC1 TXNDC17 IGIP TMEM151A RECQL5 ATP5F1E CRYBG2 FKBP5 MBP SLC4A1 LRRC70 DNPH1 FDX2 RPS28 DPY19L1 RAB8B ICE1 ITGB4 NAALADL2 MED13L SHKBP1 RFNG MRPS26 CELF5 WDR18 ALPL HIP1R CFAP46 ROCK1 GINM1 PRKD3 IL23A BBS10 GLI3 FBXO36 THSD7A JTB LAG3 FLT1 GGT7 RAPH1 PURA SALL4 MRPS21 TMEM167A MRPL43 CISD2 NECTIN3 KRCC1 PABPC4L ZNF451 STRA6 SPON1 IGFN1 TRAPPC8 WFDC3 IGF2R LRP2 SDE2 ACAP1 MRM1 IBTK FAM107A WRN LZTS3 CDC40 ZBTB44 GLP2R PYGO1 CCDC167 HNMT PLLP PCLO POU5F1B EPC2 PTPRCAP PRIMA1 STAT1 FBXW9 USP42 TPR PPM1N PPP1R15B SESN3 THBS1 TRAF2 IFI27L2 COL4A2 CRYBG3 VPS25 PLXNA2 ATP5MK FREM2 SAYSD1 PSPN SLC38A2 MYBBP1A TEAD1 TNKS2 QKI MAP3K20 LHFPL4 ALG10B PHGDH SPCS3 CCDC22 PDCL ZDHHC11 GOSR2 MRPL38 SESTD1 TWSG1 CNOT9 ACOT8 TIMM13 UFM1 PRP4K GPALPP1 CHST10 SWI5 UBL5 SNRPB ATPAF2 H1-2 ATL2 FAM91A1 SLC39A3 HHIP MAN1A2 CFAP97 RPLP2 KCTD12 KMT2C FMNL2 RNASEH2A SLC30A4 NRK CIMIP2A CXCL12 ACHE MRPL28 MEGF11 HBB EPM2A UQCR11 SMCHD1 HMG20B CHPT1 ACAP2 FAM174C EPAS1 WDR83OS RNF146 KLHL15 SENP3 TMEM256 XRCC1 NABP2 SPSB2 KLHL9 ZNF292 NUDT21 SERINC1 TMF1 PEX16 ZNF580 ME1 PLEKHJ1 ARL5B FAM171B SPOPL NOG TEX15 TXNIP FAM120C CLPP H2BC21 HS6ST3 COA4 ROR1 RPS21 TUBE1 AKAP13 UBE2J1 FLAD1 RPS6KA3 RPL36 SEC63 YY1 LRRC45 PAPOLG RNF125 COA3 MEX3C LSM7 HILPDA ACOT4 HCFC2 ITPKA YWHAQ EIF1AX FAM241A ELOF1 GOLPH3 TSEN54 HBS1L ARFGEF2 LATS2 MLLT11 ZUP1 CDC42BPA RNF168 KLF3 UTRN TSPAN33 ARHGAP21 TSLIG3C PIK3R1 LMBRD2 HAPLN2 ICAM3 TMTC3 CCDC14 RNMT SETD7 HECA LOXL2 SUGP1 EEA1 SYNM SNX13 CYP1B1 GOLT1B VSIG2 GET3 B9D1 RNF2 ZNF800 ASXL2 HSD17B10 CD3D NAA38 NUS1 DPM2 ZXDB BDKRB1 ACKR3 EWSR1 CYP7B1 RAB21 UTP14C PSMA1 SLC2A1 STX1B KLF16 SERPIND1 VPS41 SNX9 POLRMT CYSRT1 NANOS1 MFSD8 IFITM10 PRPF31 FSTL3 CDH23 ENPP4 ZBED6 PJA2 CCDC137 TRIM23 PALM3 TMEM132C STARD7 SMKR1 TMEM267 USH2A LRATD1 BPNT2 TBL3 LOC730098 GCGR SEH1L MMS22L ISM1 PIH1D1 ZNF554 JPH3 GREM2 SMG1 PPP4R3A ROMO1 PUS1 CNTROB ZNF81 ZNF581 WDR24 NRARP PCYT2 FAABTP ZNF775 RGS10 SLC38A10 KL ANKRD24 MRPL12 NDUFB10 SPEF1 SULT1A1 C19orf73 MMRN1 SLC6A3
Column: NIHMS1704835-supplement-Table_S2.xlsx-Grade2vs1-Name
Caption: expression (Love et al., 2014) and Gene Ontology (GO) analyses (Huang et al., 2009) (**Table S2**)

Genes (68): KIF4A AURKB IQGAP3 KIF18A REEP4 TK1 PLK1 SAC3D1 SPC25 RGS3 NCAPD2 TACC3 SHARPIN NEK2 DEPDC1B ASF1B KIF15 KIF18B TROAP KIF11 CKS2 SCLT1 ZFPL1 ARHGAP11B TNK2 ESPL1 PRC1 CCNB2 CCNB1 SAPCD2 LMNB2 BUB1B CNOT3 PSRC1 WDR74 TOP2A CDCA5 UBE2S DDX39A MAD2L1 RECQL4 BRAT1 PRR11 BIRC2 KIF20A TIGD5 H2AX BRMS1 CRYM MPLKIP HOXA11 TMEM71 BRIP1 CDC20 HJURP TACO1 CENPF TPX2 H2AZ1 MVD SOX12 SEMA4C HASPIN CCNA2 SPAG5 CENPB INTS4 GTSE1
Column: NIHMS1704835-supplement-Table_S5.xlsx-FOXM1targetGenes-Gene; NIHMS1704835-supplement-Table_S6.xlsx-FOXM1targetGenes-Gene
Caption: methylation in aggressive meningioma, we identified differentially methylated probes (DMPs) between clusters (Figure S5A; **Table S5**)

Genes (837): C19orf33 SPTAN1 NUDCD2 ARMC9 PPP3R2 FN1 CIZ1 DLK1 OLFM3 MIOX ARID5B RIMBP3 MUC3A PCDHB3 CIT PREPL UBR5 PIK3C2G EN1 LONRF3 MN1 TMED10 ATP13A3 MAP4 PRX RYR3 SAMD13 MRPL24 HSF1 KAT6A ZBTB12 RERE NMU CCDC91 GIGYF1 CACNA1S ABCA8 C3orf49 KLRC4-KLRK1 ASTN2 APOBR COL7A1 ERN1 NACA ZMAT5 DSEL CFAP46 ARAF PSMD13 WNK1 GTF2IRD2B HLA-A ARHGEF39 LRRK1 OR52K2 SON ITGA9 SLC22A10 CCDC42 FAM162A INTS5 AK2 SMDT1 TG SEPTIN12 DTNA TACC2 DTX2 AADAT OVGP1 CHURC1 LNX1 OR7A5 FBF1 FMN1 DHX34 FRG1 LAMA4 MUC12 MUC16 MARK3 XCL2 SLC3A1 MED28 SEC23IP ATP6V0A4 MFAP5 ANO5 ANO4 KIAA0408 ADAMTS12 NPIPB5 MFSD12 TMEM116 ANKRD44 FYB1 COL19A1 GNAQ CFH YTHDC1 GARIN4 SH3BP5 KRTAP5-4 LRRCC1 BTRC KRTAP9-9 KLHDC9 SIPA1L3 FRYL RABEP1 PLXNA4 PIK3CB PABPC3 SYNJ2 GGPS1 TCERG1L ZNF93 ARCN1 FAM135A TRIM23 CFHR3 KRTAP4-3 ZNF880 VPS8 UAP1L1 MCC HLA-DRB5 KMT2C POR TUBB8 ERVW-1 BRD7 STARD13 SELENOV PLCZ1 HOXD11 NPHP1 MYT1 ABCF1 BRICD5 CWF19L2 NES ZDHHC11 TRMT6 DROSHA TAF1D MUS81 KRTAP4-12 CLMP RSF1 TAP2 KMT2D SLC5A3 SLC35F5 ART3 ADGB IL9R CFHR1 EDEM3 SLC9B1 DLL1 CPED1 PPP1CB BBLN AMER2 TAS2R30 SCAF11 ATG9B CNN2 PACS2 CAPN15 DCAF8L1 EYS KALRN CPEB2 HOMEZ HDDC3 SMIM8 POTEH PERP SFSWAP ATAD2B PIK3R4 SUPT3H ZNF689 VPS37B SEMA4D MTCL3 NCKAP1 MSH6 KRTAP5-2 AKAP6 KRTAP5-1 FCRL6 EDEM1 DPCD PCDHA7 H3-3B WDCP NBPF1 ANKRD55 HELZ2 USH2A HLA-B KLHL34 INSRR SP8 CPT1A APAF1 POLR1H KCNK12 MUC6 GXYLT1 TAOK1 NF2 TMEM144 PCNX2 CYP20A1 CLEC19A DYNC1LI1 LAIR2 GMPR VCP HEBP1 FDX1 GOLGA1 THRSP FANCM SOX1 CENPB FCMR GPR37L1 MUC2 GALK1 CEP152 AGO3 AACS CTNND2 TPR HLA-DQA2 DEFB129 RTL8B ARL6IP6 UNC93A CAMSAP2 HIBADH TSPOAP1 ALS2 CYLC2 IFT52 CHRNA4 HECTD4 PKHD1 EXOC7 PON3 HPS5 MYO5B POLD2 CENPF FAHD2B RPN2 NBPF20 HLA-DQB2 PTPRT DNAH5 FAM135B TAF1 KNSTRN POTEJ NTN4 LYZL2 BRF2 WDR33 UBR4 ZEB1 TRIM69 BCLAF1 CDC27 SYT5 PRMT2 PBRM1 DRD5 IMPG1 ANPEP ITGB7 RAD54L2 TCAIM APPL2 DEGS1 ISLR2 NCOR2 PES1 HARS2 GP6 UMODL1 POU2F2 FAP RAD51C PPP2R5C IGFN1 NOX1 BZW2 CYRIA TTC7B CCDC158 MUC13 RHOT2 FOXB2 SMARCAL1 MAN2A2 FBLN2 DNAJA4 ITGA3 FLNC SMC2 MTMR2 ANKRD36C ATAD3B ZDHHC3 SURF4 ZNF100 DSPP MYL1 PCYT1A SLC8A2 ADGRV1 ARRDC2 STIM1 TPSAB1 NFATC4 MORC1 SLC26A2 CORO2A DOP1B TGFB1 PHOSPHO1 UGGT1 ZSWIM8 LAMA5 CNTN2 IRF5 APOA1 VPS39 PTPRK TNC RANBP6 SEMA3A CDKN2A SACK1E ACSL5 ITM2A ACLY RHBDF2 KRTAP5-5 PPP1R36 CCDC137 MEN1 TTC12 REG3A SMIM22 ATG13 KLHL29 ACTB APOBEC3H PABPC1 ICA1 ABI3BP ELL3 PTGER4 PRR14L CCSER2 GJA1 MYO1D SRPK1 NRROS HLA-C TAF2 TM2D3 ADAMDEC1 GRWD1 CEP85 TBC1D1 ARHGAP40 THBS4 ANGPTL3 GLIS3 MDFI SNX14 CCDC77 OR12D3 DDX39A PDE4DIP AGBL1 NT5E GAPDH EEF1A1 HERC3 FPGT-TNNI3K DES GALNT2 NUP160 SF3A2 KRTAP17-1 GRID2 SURF2 PRKACB NEB PLCB3 TP53 LCE4A FRG2B B4GALT7 CLSTN3 RNF31 FRMPD2 XYLT1 PLEKHH2 KCTD12 SDK2 ZNF835 CHRND MRPS17 LRRTM3 PCBP3 DSCAM SKIC3 GORAB TRIB3 TMEM63C ALB SREBF1 SYNM PLD5 RAB3IP VAX2 SERPINB10 POU6F2 EPN1 DNM1L PTPN18 MYPN PSMA1 BICC1 POLN KAT2A PSORS1C2 DMD FBXO24 GRIK1 SPRR3 CD93 DLL3 OR11H12 OR2L3 RASGEF1C PIP4P2 KANSL1 RTN4 IL6R MAPK8IP2 ANXA8L1 AOX1 DSTYK FLG2 CSF1 MED15 CCDC30 IQSEC3 SHC4 PALB2 ZWINT VPS35L POTEG VPS13D UTP23 TMEM278 ZNF747 PRKAB1 SLC25A42 ANKRD18A SEPSECS VIM RIF1 EOMES CHCT1 DOCK9 LRP1 CPSF3 RAD21 ARID1A COG1 MFSD2A PARP15 ADAMTS10 TTK EDC4 RFPL3 NDN SYT4 GABRA5 CNN1 TNNT3 ZNF16 ACSM5 YBEY ATG2A POFUT4 CACNA1H HJURP COL20A1 L3MBTL1 COL6A3 POU5F2 FAM169A ATRN PIGH CCDC63 GOLGA8S SPI1 PLEKHG7 OR4S2 OR4C5 UNC13A IMPG2 CROCC PRSS1 CSF2RA TACR1 VIT TMC7 SLC41A3 KRT18 HERPUD1 ACTL8 LIN7C TUFM RBM33 MRPS9 IQCC RNF216 FAM8A1 DCDC1 IL17C TPGS2 PHOX2B CNOT4 AIM2 EBF3 MAEL ERBB2 ZNF594 CNOT10 HSPA8 TAS2R19 TEX30 ARL10 SLC26A4 UNC45A GPRASP2 ATP11C HSP90AA1 FCAMR RIMBP2 KXD1 SEPTIN4 SUMO3 PCMTD1 ADAM7 SNUPN HADH SAP18 DYNC2I2 RBMXL2 TTN ATG2B ZCCHC4 LEPR SPMIP4 ADGRB1 OR13C4 ADGRL3 PACC1 RBM20 KIF26B RPGRIP1 SUCLA2 RIMS2 RPL24 ATP6V1B2 NCOA6 TBC1D32 OTUD7A UTRN VIL1 ASXL1 OR8U1 FMNL2 FAT3 ZMAT1 PPP1R15B ARMCX4 THOC2 SLC16A14 SATB2 GOLGA8R HEATR6 STAU2 AKR1D1 CC2D1A SIGLEC10 PLD1 TBC1D9 ARHGAP23 UCK1 SNX13 POTEE ZNF99 ADM2 PRSS3 EP300 TPTE2 FCRL1 POLI RLIM XDH R3HCC1L STX5 POLR2M APBB1 TCHHL1 NOS1 ZNF451 BBX DSC3 FAM47A SLC17A9 PCDH11X UGP2 MKI67 MEGF6 IQGAP2 ZNF142 GCFC2 RBM38 FBXO4 GABRA3 TAS2R46 IL6ST POLR2B IFRD2 NFE2L3 SRP54 DPP9 FOXC2 OR2T29 IGIP MGAT5B TIMCC FLT1 PPP4R3A STEAP4 FGGY DGKI KDM5C CD72 RNF135 TPP2 AASDH KCNJ12 PTPRD DYNC1I1 RNF111 TAS2R31 LONP2 NLK DNTT SCEL ANKRD30BL SLC66A3 ADGRG4 CLOCK MED12 KIAA1549 ZNF337 PAXIP1 PPM1G DDN DPPA2 DCP1A SEC23B CAMTA2 OR10V1 CTDSPL2 C7 SVEP1 ALDH1L1 COLQ IFIH1 TUBGCP5 OR2D2 CDH22 FANCD2 GRIN1 FOXD4L1 RBM11 FBN2 PAPPA COL4A6 TRPC1 ACAP1 GOLGA6B ICOSLG SKOR1 MECP2 SLC39A4 CADPS2 SLC25A5 CC2D2A WDR17 USP6 ENPP3 MYBPH GIGYF2 MARCO SLC16A4 USP49 SLC7A4 TRIML1 INO80B SCARF1 TUBA3D TRDN MAGEB17 OTOA MNS1 OR6C68 IL31RA TPSD1 CHD2 CHRM5 FOXD4L5 LOC102724197 ADGRG6 SHANK3 GDAP1L1 NRF1 ALMS1 LGALS9C AFF4 PPP1R12A MUC4 KNOP1 C7orf57 CCDC146 MGA ALKBH3 FOXC1 TEKT5 NT5C3A PPP1R1B CALHM5 PLEKHA8 ARPC5 LAMC1 ABCB1 DNAI1 DNHD1 POLB ITSN1 TAS2R43 SYCP1 SHROOM2 RSAD1 SEMA3F COL9A3 PPM1D UTP20 CES1 GHDC KIF2B WDR75 SBNO2 FAIM USP17L10 PAPOLG ZNF385C EVPL MYO5A THNSL1 PHF23 UBC RRAGD ZNF676 PTHLH TRIM77 ZNF347 APC TCF25 AFF1 TEKTL1 BARX1 PSPH MMP9 SMARCB1 SF3B4 SLC4A8 NKX2-5 MILR1 SOWAHB SLC35F3 OTOP1 DENND2A RBMXL1 S100A7A SLC22A11 RBM39 DGKB SCPEP1 CFAP54 IMPDH2 SPARCL1 ZDHHC15 NLRP1 RAPGEF2 HERC2 DEPTOR FMN2 UBE4B MMP16 DBH DTL PPP1R12C MAU2 ANKRD12 SELENON PARP4 TNNI3
Column: NIHMS1704835-supplement-Table_S3.xlsx-VariantCalling-Gene
Caption: aggressive meningiomas. We found a total of 2,012 genes across all comparisons (Figure 2B; **Table S3**)

Paper: PMC8204688
